Paper: PMC12025524
Source: Rummagene, which extracts columns of genes from supplementary tables. Genes are given as human symbols even where the study used another organism, and not in the table's order.

Column: brainsci-15-00405.nxml-Table_1-Neurological_Injury_Level
Genes (7): C6, C5, C3, C7, C2, C4A, CD2
